Paper: PMC11831753
Source: Rummagene, which extracts columns of genes from supplementary tables. Genes are given as human symbols even where the study used another organism, and not in the table's order.

Column: ijbms-28-507.nxml-Table_1-Gene; ijbms-28-507.nxml-Table_2-Gene
Genes (8): EIF2AK3, PTGS2, NQO1, ERN1, DDIT3, HSPA5, BCL2, HMOX1
